Paper: PMC11198020 (part 1 of 2)
Gene lists read by software from the paper's tables and supplementary files (Rummagene). Names were converted to human gene symbols, whatever the organism studied; row order is not kept.

Column: VMS3-10-e1505-s003.xlsm-mirnet_gene_raw_data-symbol; VMS3-10-e1505-s003.xlsm-mir21-symbol; VMS3-10-e1505-s003.xlsm-mir30-symbol; VMS3-10-e1505-s003.xlsm-mir148-symbol; VMS3-10-e1505-s003.xlsm-mir181-symbol
Genes (1331): NIN, STAU1, RHOQ, TRPM7, CDK2AP1, ZNF268, NACC2, TBC1D10B, REEP5, PRIM1, SERPINE1, EIF5, APAF1, RPS6KA3, ZNF25, RBM23, ZBTB20, FRG1, ARG1, KRT6B, SPCS3, MLXIP, MAP1LC3B, LPGAT1, TSNAX, ELOVL5, TMEM87A, PRPF40A, SIPA1L1, FAT1, PAN3, PPP6R1, SLC38A2, LRRFIP1, FOXN3, UCHL1, ZNF664, KRAS, POLR2C, GAB1, DHX40, FANCI, CENPO, LMBR1, MAP2K3, SEMA5A, TNS3, GTF3C4, AZIN1, ESYT2, ARL6IP1, ATF2, CFDP1, SAMD5, ELMOD2, DLG1, FAM91A1, CBFB, MPDU1, ZNF326, ALMS1, EPG5, LMNB2, FMR1, MLH1, TMEM192, FKBP7, CEBPG, ZNF507, KLF5, ZBTB39, OTUD1, ZFYVE16, YWHAE, H6PD, ANP32A, ACVR1, LRRN3, YWHAB, GSTM2, ETNK1, RNF6, PLD1, PTAR1, CDC50A, KRIT1, RHOF, TRRAP, TCF21, DMD, S100PBP, MRPS27, MMP9, BPGM, TNFRSF11B, NT5C3A, SOCS6, NXT1, YME1L1, BDH2, BCAT1, WDR74, DHX33, SMAD7, USP28, RNF34, CCKBR, DDX6, RAD23B, MKRN3, WDFY3, ZNF136, PELI1, ACP2, NRP1, NOL9, CAST, BAZ2A, FBXO45, DYNC1LI2, FSCN1, NETO2, HNRNPK, URM1, ZNF217, AGGF1, SNAI2, HPS5, CTNNB1, EIF1, BAG2, RBM5, ATF7IP, MYLIP, NT5C2, CEP152, VPS37A, TUBB, PUM1, COPS7B, ZNF207, EML4, SLC4A7, PTPN14, NIPBL, KCNN4, SLC38A1, UGGT1, ETS1, ANKRD46, TGIF2, RBM34, FBXO3, DTL, GOLGA8B, PPP1R10, CCDC34, RAB14, DNAJC2, KIDINS220, PIK3C2A, CCNE2, WDFY2, RASEF, AVL9, AMMECR1, WNT5A, MTMR9, ENAH, DERL1, PTPRK, MYO10, PHTF1, DYNC1LI1, ST6GAL1, VASH2, CEP72, GCNT1, GMFB, EPM2A, SON, ZNF445, PKNOX1, TPBG, PGM1, MKNK2, RETSAT, SKP2, GATC, PPP1R15B, EXOC5, CCL20, WDR75, SLC4A10, SCN8A, SEC24A, COL5A2, MBNL1, AP2A1, PRKCD, RBFOX2, SOCS3, SMAD2, CBX2, CCNA2, UFM1, ASCC3, CDX2, WNK1, SESTD1, PIGX, CNTRL, LSM1, FXR2, CENPQ, FBN1, RBFOX1, TNPO1, QKI, GAS1, CPSF1, MBNL2, PPP3CA, FIGN, NRBP1, ROPN1L, RRAGC, MAN1A2, SCAF11, UAP1, RAB11FIP2, VPS54, ACBD5, NOL4, ITGA5, EIF4EBP2, BTG2, SPIN1, VEGFA, FAHD1, TBPL1, TMCO1, SMN2, NEK1, TIMM17A, PRR4, PPP1CC, PM20D2, TIMM9, ZNRF1, MRPS10, RCOR1, FKBP10, DCAF8, COBLL1, NPTX1, IFRD1, IKZF2, SCRN1, SLC17A5, PDIA6, DNAJC3, APPL1, ATP8A1, HOOK3, NRAS, ANPEP, TNFAIP3, RAPH1, ADAM9, SPRY2, TMED2, TMED7, ZNF200, UHRF2, DDAH1, KLHL27, CPNE8, FURIN, LMBR1L, ARRB2, KCTD5, XIAP, PPP2R5E, CBX3, GK5, PARP1, ARID3A, DYNLL2, ARHGAP21, HLA-A, TMED1, DNAJA4, TELO2, RFFL, ADO, B3GALNT1, AK2, SRGN, TBX4, PHTF2, PITPNB, PATL1, PTP4A1, DUSP10, RABGAP1, JDP2, TESK2, MRPS14, ATP2B1, PDHA2, PCDHB8, WNK3, KIF3B, IFNAR2, RNF11, CLOCK, SLC7A5, E2F5, WNT3A, GNAI2, TMEM41B, COPS2, BECN1, TET1, SMARCA1, SEC62, SESN1, ATG10, HERPUD2, RAP1B, NAA30, SLC31A1, HECTD1, HINT3, NKX3-2, HSP90B1, NUCLEOLIN, KLHDC10, MYO9A, NOP14, ARRDC3, NFIB, CSNK1G3, ZNF253, FUCA1, PCNT, OGFOD1, MTF2, ARPP19, FYCO1, TMF1, FAS, CEBPA, FERMT2, PRKCE, NT5C1B, GNA13, JOSD1, ASRGL1, MCL1, CNDP2, LRRC8D, SLC25A3, MAPK1IP1L, COL16A1, MSH2, VAMP3, SCD, NLK, PCNA, HNRNPA1, GATA6, ATM, NT5E, NDEL1, C2orf69, ALDH9A1, BMS1, STMN1, DCAF10, NEUROD1, PLAGL2, IDH1, AGO2, BCL9, PRKAA1, FKBP5, DNMT1, UGT3A1, CCNI, AUTS2, ZNF699, MON2, RAB27B, TMEM64, TNFRSF10B, SETD5, DTX3L, MAP2K1, TFRC, FAM20B, PROSER1, PTGFRN, INO80D, STUB1, FAM217B, AKAP12, LBR, TMEM14A, C8A, RPRD1A, STXBP5, SLK, ZNF587, TAAR6, PBXIP1, SH3GL1, LTN1, ZNF426, AFF4, ATOX1, LONRF1, PIK3CD, SNX30, RFT1, TOPORS, LCORL, UBE3C, SRPK2, PURA, KRT77, TRIP12, ROCK1, YOD1, SET, INTS6, ARL8B, SEC24B, IREB2, OSBPL1A, PER3, JAK1, SOCS5, DCAF11, VIM, GPR137B, PYCR2, PPARD, PRMT1, LCOR, FBXO11, RAB6C, DMTF1, SLAIN2, MYCBP2, SCYL1, KIFAP3, GLCE, PPID, TEAD4, GPAM, PLEKHA8, RAB6A, ZSCAN29, MIDEAS, OLR1, PLIN3, BRCA1, TMEM45A, NFU1, FDX1, XPOT, DBF4, NAA50, PPP3CB, TTC33, BCL6, ANXA1, JARID2, SIK1, PGRMC2, TOM1, ALDH1A1, EPHA4, FOXN2, SGCB, SETD2, SERPINB5, SLC12A2, TMCC1, TRIO, SUCLA2, FOXO3, RAB2B, TAF2, RSF1, UBR5, TAF15, REXO4, CD4, ZFYVE26, PTPN23, JMY, FSIP1, ZNF292, PPP3R1, IFT38, ITPRIP, TAF5, REV3L, FXYD6, EYA4, ULK1, MPP2, DAAM1, SYNE2, ITGA6, KLHL15, SPATS2L, PLAG1, GABARAPL2, RAB38, ERLIN1, HIPK2, MYEF2, GALNT7, PRDM1, ATP6V0E1, GCLC, BCL11A, PPP1R9A, ZNF667, TBL1XR1, ZNF440, FXR1, BMPR2, G3BP2, ZNF532, TOMM5, EED, ATRX, ZFP36L2, TOP2A, TPM1, IKBIP, USE1, MTUS1, HNRNPA1L2, ATP2B4, KANSL1, MAK16, SNAI1, ATL2, GTF2E2, PBX1, SLC7A11, PTBP3, KPNA6, OR11A1, XPO7, PEBP1, CHD1, SLC25A25, IQCB1, CAPRIN1, ZNF558, DDX46, KAT2B, SLC19A2, TGFB2, MOB3B, WNT2, GOLGA1, KIF11, PDCD10, AIRIM, UTP15, CELSR3, MUC1, SOX2, MOAP1, AP2S1, DCBLD2, ARPC5, CPSF3, PTK2, ANAPC5, FKBP1A, SORT1, LRRC8C, PFKFB2, PAK1IP1, ELOVL7, STRN, BNIP2, UBA2, ATAD2B, GSKIP, PPP1R2, SPRY4, APEH, MAP1LC3B2, LYRM7, RNF187, DDIT4, SLC38A5, UBE2H, HABP4, TNPO3, NDFIP1, EDIL3, ANKRA2, DARS2, FBXL17, EDC3, RPP40, TSHR, TSG101, CNOT4, GPD2, RCC2, TIAL1, FOXA1, PPA1, FNDC3B, CDKN1B, TP63, ARL6IP6, LIFR, ZMYM2, YWHAZ, SRSF11, TMEM59, BTBD7, WDR12, FNBP1, CD47, WDR82, PNPO, PER2, ZRANB1, CORO2A, PEX11B, SMCHD1, SNRK, BAZ1B, CTNND1, LNPEP, ELOVL4, LIG3, ATP2A2, MAN2B1, PRRC1, MGAT5, BCL7A, DUSP6, ZFAND6, RAN, CPSF4, CNPY4, TCF4, CERS6, KBTBD3, PHF13, CALD1, TRIM28, ADPGK, TPRG1L, RPP14, RASSF6, VPS36, MAP3K3, TGFBR2, TLR4, LDLR, MEGF9, USP34, ARID4A, PTMS, PBRM1, PALS1, PURB, CHMP2B, RPRD2, PPP2R1B, RRP36, NDUFAF1, PDGFD, GOLGA4, PHC3, RNF138, OSR1, DSE, UTRN, RNF220, ZNF107, LCP1, RASGRP3, ANKRD1, FBXO33, PAWR, COL27A1, ZBTB8A, TBC1D13, RALGPS2, PCBP1, SLC12A4, PRRC2B, LHFPL2, SATB1, PAICS, GTF2A1, RAB10, KPNA1, MEF2A, PLA2G4A, TXNIP, NPR3, HAPLN1, DNAJB1, PRDX3, CCDC6, KLRC4, GRPEL2, RSPRY1, CDC25A, PAG1, NUCB1, DHX8, SECISBP2L, PABPC1, TGM2, GPR83, UBL3, CKAP5, TMPRSS11A, IL1B, CDH2, ZFAND5, MOB1A, LSS, PIGN, XPO1, KBTBD6, PTPN3, HS3ST3B1, MAPK1, NEDD4L, SDCBP, CEP350, SIX6, SMN1, RAB21, SUZ12, AURKB, TEF, PDIA3, TUSC1, SEC63, UBN1, MALT1, EXOC8, USP7, VPS26A, DDX3X, PHF20, SACS, RRP15, RUNX2, TIMM10, SERAC1, HIGD2A, RPL13A, PICALM, MTX3, TWIST1, BCL2L11, MTCL1, DNAAF9, ATXN10, CTDSPL, PPARGC1B, HMGB2, GXYLT1, GTF2H2, CPEB4, CPOX, KLF10, TMED5, PGR, RAB1B, NKTR, CEP97, CASP3, DOCK5, RALY, ITGA2, SAE1, HCCS, BTBD3, APPBP2, ERRFI1, MOSPD2, KIF5B, NUBPL, GID4, NMRK2, KAT6A, ZNF367, LARP4, CD44, G3BP1, EIF2B4, EPHA5, PPP1R12A, POLR3B, APOLD1, EOGT, DDX50, MIB1, TRIM38, SERPINE2, ESRRA, CORO1C, FAM8A1, SLC5A3, KLF9, THOC2, RLF, COL4A1, GNAQ, OGDH, EPS8, ATMIN, PPP2R5C, DNAJA1, CHL1, PITHD1, FBXO34, MMP14, CDCP1, GANAB, HIC2, NFAT5, FUBP1, CAPRIN2, BLTP2, CCNG1, ZBTB38, RND3, NIFK, FHIP1B, RUFY3, NHLRC3, MET, CLCN5, DCST1, ARHGEF12, MOXD1, EGR1, STRBP, GATAD2B, RBMS3, SP1, HEY2, SLC35G2, ZNF562, NR2C2, MYBL2, ZNF121, DAG1, FAF2, CXCL10, OSBPL8, GNE, DNM1L, KPNA4, RPS7, RGS5, VPS37B, PTEN, SLC35C1, PDCD4, CST5, FOS, RAPGEF6, RSBN1L, PLAT, RNMT, CSNK1A1, SOX4, LPCAT1, TP53, PLEKHO2, DCUN1D1, SOCS1, PALLD, TM9SF1, PPARA, NCOA3, EEF1A1, NUFIP2, P4HA2, SLC37A3, ACTR2, ITSN2, NOTCH1, GNG2, EIF2B1, GTF2H2C, JADE1, LATS1, SPIRE1, PGAP1, IDS, HK1, APC, SAMD9, SREK1, MADD, CPEB3, LGALSL, ITPRIPL2, DNAJB4, JUP, SPTLC3, MAP3K2, ECI2, EPS15, ZNF638, ABCB10, RARS2, MAP3K1, KCTD3, WFS1, ZFP36L1, SLC26A2, ZFPL1, S1PR1, DRC9, RLIM, PMAIP1, TAF1, PLXNA1, HSPA13, ARSJ, RASGRP1, PEG10, LARP1, GLRX, TMED3, THBS1, ATP11B, RASSF8, ID4, SPG11, WDR7, NCKAP1, EGFR, USP47, MGA, STX7, TWF1, GIGYF1, EEF2, MGAT4A, PIAS3, NAP1L1, PRR14L, CDK19, PHIP, JPH1, LONRF2, PRP4K, SOCS4, RTN4, ZNF83, PTGR3, MAP4K4, LAMP2, BNIP3L, NAPG, CCT6A, LARP4B, CLCC1, TIMP3, PNRC2, SIRT1, PRNP, ZNF780B, IPO5, CAPN2, YBX3, RAI14, DDX10, GLCCI1, DSTYK, CSNK1G2, DPY19L1, GTF2H1, BASP1, TRIM2, REST, ZNF439, SLC9A6, ZYG11B, SOWAHC, CBX4, TSHZ3, RNF122, RNF2, RAB34, DOCK7, SASH1, PLCL2, ALCAM, UGDH, RBM25, LCLAT1, C5orf15, NDE1, DOCK4, KIF2C, ANKRD28, IFNE, DCTN4, ACSL4, RBMS1, CTSL, GNG5, IL1A, ARHGAP12, BCL2, ZNF264, CCDC14, GLG1, BAX, CD46, RPRD1B, JAG1, TMED4, HNRNPM, FASLG, NBEA, PTGS2, IFRD2, SCAMP2, LRRC57, SACM1L, B3GNT5, HSPA4, PHOX2A, PTPRZ1, IVNS1ABP, ZNF652, SNRNP48, WWC2, TPI1, UTP6, BTBD1, C1QTNF9, RIF1, VPS33A, TAPBP, C1D, KLHL24, SSX2IP, TOR1AIP2, MLLT11, HIPK3, PHB2, MTDH, MAPK8, MAP3K9, GLIPR1, TNRC6B, CD99, NOTCH2, HSP90AA1, VWA8, CCR1, UBE2D3, STRIP1, LFNG, SLCO2A1, REV1, GADD45G, STX6, CIRBP, ADCY9, OTX2, ZNF597, PTGFR, ATP8A2, LIN7C, ITGB4, BOC, POLR2B, EXOSC10, AFTPH, PARP9, HLA-C, TRIM23, ATP6V1B2, RPA2, PLXDC2, B4GALT5, VAV2, FAM3C, TBCB, BLOC1S2, ACTC1, SLC16A10, NOL8, ENPP4, ACOT12, VCF1, PDLIM7, IRS1, ANKRD13C, CSNK1G1, PSME4, B4GALT1, LAPTM4B, LIN28B, RBM38, PHF20L1, STAT3, YRDC, GAPVD1, RECK, TNFAIP2, KLHL42, LRRC17, VPS13A, ZBTB47, PES1, CCDC71L, HOXA9, CUL5, CAT, CLIP4, GGCT, SOD2, DDR2, SESN3, GPR78, ADNP, AP3S1, FOXD1, PHLDA2, INCENP, MAT2A, PHACTR2, MTPN, PRICKLE2, RRM2, ATP8B1, MDM4, MYC, DYRK1A, NDUFV3, FKBP14, PREPL, PLA2G4C, NHERF2, ZCCHC3, S100A1, RAB22A, SYPL1, PAFAH1B2, FAXDC2, PRKAB2, ABCD3, CYP4V2, TAOK1, DSG2, FILIP1L, MGST2, UQCRQ, CFI, SRSF7, ARMCX3, SF3B3, CCDC88C, DICER1, TRIM59, ZNF829, PKD2, ACYP1, TRIM33, LRRC8B, ADAM17, TIMM8A, SCAF1, GLRX5, LYSMD3, ATP6V1C1, FBXL2, METAP1, BRMS1L, ACAT1, USP5, RMND5A, CDC25B, AVEN, PLOD3, KBTBD7, DHX36, ARF6, GTF2I, CDC37L1, ATF7IP2, MAP3K10, SFXN1, MRPL34, ZNF594, SERPINI1, ZNF35, CAND1, PIK3R1, PPP2R2A, RLIG1, STAG2, CYBRD1, GPD1L, CARM1, PPIF, RNF185, PTPDC1, MIER3, IGF1R, DAXX, OTUD4, TUBB3, JADE3, STX16, JUN, CCPG1, SAR1A, SNX3, NR6A1, RHOB, HSD17B3, HMGB3, EIF1AX, ZXDB, PLEKHA1, HMGA2, AKAP9, TGFBI, BCL2L1, ZBTB4, ZNF791, AGO4, NCAPG, PTX3, C8orf76, DOCK10, ITGB8, TMED10, MEIS1, GPRC5A, RP2, INO80, ATG2B, TNRC6A, ICAM1, CDC123, PRLR, KDM5A, CHRFAM7A, DUSP8, PPFIA4, SEC11C, WNT16, BAZ2B, HSPA1B, MTMR12, SETD1B, PPOX, AP3M1, FRA10AC1, HYCC2, SLMAP, NIP7, SMC1A, THEM4, PRPF19, SEC11A, IL12A, MZT1, NUDT12, SEC23A, SLC33A1, HSPA5, PTRH1, TRAPPC2, HERC3, LSM12, SIKE1, MOB1B, PAIP1, CD2AP, TMEM9B, GNAI3, ME3, GLRX3, HMGB1, CDC20, DNAJC7, TBC1D4, TM9SF3, GALNT1, DDHD2, SAMHD1, OSBPL3, LIMCH1, E2F3, APLP2, CDKN1A, TP53BP2, ZNF12, FAM47B, SH3BGRL, MRPS5, TGFBR3, FRS2, NCEH1, PKM

Column: VMS3-10-e1505-s003.xlsm-mirnet_gene_raw_data-embl; VMS3-10-e1505-s003.xlsm-mir21-embl; VMS3-10-e1505-s003.xlsm-mir30-embl; VMS3-10-e1505-s003.xlsm-mir148-embl; VMS3-10-e1505-s003.xlsm-mir181-embl
Genes (1305): GNE, PALLD, STAU1, PEX11B, ZFP36L2, EOGT, CD46, LAMP2, RAB6A, CDK19, PITHD1, RAB1B, PUM1, ZBTB20, PLD1, RASGRP1, LSM12, CHL1, SCAMP2, IL1A, NUCLEOLIN, NUCB1, ACP2, HMGB2, EIF2B4, TUBB3, PPP3R1, ARL6IP1, DNAAF9, ADO, CTNNB1, PURB, MLLT11, HERC3, TAPBP, ARL6IP6, SUZ12, HLA-C, MYLIP, ZBTB39, EPHA4, OSBPL8, MOAP1, MAP1LC3B, SLC4A7, DHX40, GOLGA8B, SF3B3, HERPUD2, EIF4EBP2, EML4, FXR1, CSNK1G1, PCDHB8, CPNE8, OSBPL1A, RAI14, LMBR1L, MBNL1, IQCB1, COBLL1, PARP9, YWHAZ, AGGF1, RHOF, TRIM23, FNDC3B, DLG1, HSPA5, FAHD1, CEP152, SGCB, LIG3, AGO2, GOLGA1, CDC123, GSTM2, RRP36, PLIN3, RALY, VASH2, STMN1, ACSL4, PHTF1, JUN, PCNA, SOX4, KLHL24, TMED2, METAP1, NMRK2, SERPINI1, TOM1, PHF20L1, SIRT1, POLR2C, AFTPH, JAK1, SNRNP48, NFAT5, MIB1, SPATS2L, CBX4, PTGFRN, DNAJC3, DCUN1D1, RRP15, SMAD2, AKAP12, LSS, QKI, RCOR1, APLP2, HSPA13, RNF220, MTMR9, PPP3CA, VEGFA, UAP1, TAF1, ANKRA2, SERPINE1, KLF9, VAMP3, RPRD2, NR2C2, DCST1, TWIST1, MAP3K3, TPM1, JARID2, ZNF829, HMGB1, FUBP1, STUB1, NR6A1, ZNF292, HAPLN1, TMED7, PRKAA1, MAN2B1, EPHA5, IGF1R, CPSF4, RBM34, LYRM7, DYNLL2, AKAP9, FKBP7, SEC11A, PRR14L, PRDX3, ABCD3, GID4, CENPQ, ERLIN1, GANAB, TBL1XR1, MZT1, GATA6, PHTF2, WNK1, SLC7A11, PAFAH1B2, USE1, BLOC1S2, SETD2, PM20D2, CTSL, CDCP1, LIFR, ANKRD1, GABARAPL2, ADAM17, PBX1, ABCB10, ARRB2, PTP4A1, ZNF83, PRDM1, MOXD1, BNIP2, PER2, CORO2A, RLIM, FBXL2, HNRNPA1L2, ZYG11B, DCTN4, ATP6V1C1, KLHL27, GTF2I, RAB10, CEP97, CPEB3, PTEN, RASGRP3, APEH, C1D, RASSF8, MTX3, EEF2, SNAI1, NLK, PDIA3, GNG5, SLC26A2, RBM25, TMEM64, TAF2, LIN7C, FOXN3, RNF11, PPP3CB, REV1, IFRD2, OLR1, ITGB4, LRRC8D, CLOCK, LTN1, RHOQ, MAP2K1, WDR82, MYO9A, SLC25A25, FBXO33, ZNF562, NUDT12, JOSD1, PES1, LRRN3, NDUFV3, ZNF264, NDEL1, STX16, WDR12, ZFYVE26, THBS1, SOCS1, TMEM9B, CDH2, ATF2, PEBP1, DTX3L, TNS3, TRIM2, UBE2D3, ZFAND5, AUTS2, HECTD1, BCAT1, JUP, EGR1, SLC38A1, PTPN3, CBX2, PDCD4, BDH2, POLR3B, ASRGL1, UCHL1, PAIP1, TNRC6B, RBMS1, PCBP1, ZNF532, SCAF1, FAXDC2, PHLDA2, LMNB2, RPP14, PLOD3, NOL9, UBN1, ATXN10, ANKRD46, FAM8A1, RPS6KA3, S100A1, BCL6, THOC2, TMED4, CYP4V2, ATP8B1, TGFBI, FDX1, NRP1, RPL13A, MTMR12, ADPGK, MALT1, PIAS3, MAK16, SOWAHC, LCOR, TOP2A, DCAF8, RECK, RAB11FIP2, MRPS10, DHX33, PDCD10, ATRX, PALS1, FXR2, GNAI2, DDX46, WNK3, TNPO3, UGT3A1, DNMT1, DOCK7, TCF21, TRRAP, SIX6, UBE2H, MAPK1IP1L, PREPL, MGA, CDC20, CSNK1G2, GCNT1, HSD17B3, LARP1, SLC35G2, FYCO1, GLG1, PPP6R1, C1QTNF9, CYBRD1, GSKIP, PLA2G4C, WNT16, ATP8A1, ATMIN, GLCE, BAZ2B, ZFAND6, CCR1, KCNN4, ZNF367, RAB22A, GK5, CCDC6, EXOC8, DDX10, NACC2, IVNS1ABP, OTUD4, ARHGAP12, ATL2, SMC1A, B3GNT5, LIN28B, OGFOD1, NOL4, PPP1R9A, ULK1, NHERF2, PRPF19, SEC11C, RAB27B, PATL1, E2F5, MAP3K1, COL5A2, NPR3, CCDC34, BPGM, ZBTB8A, SLC9A6, PRKAB2, CCNA2, UBR5, TEF, PRPF40A, ANAPC5, TRIM33, TBC1D13, E2F3, G3BP2, TBCB, SLC37A3, CNPY4, SYNE2, ATG10, IL12A, ARHGEF12, CAT, THEM4, PDGFD, DOCK10, MAP1LC3B2, WFS1, ZNF326, DNAJB4, TMEM41B, GPR83, PTPDC1, HIPK2, KAT6A, FILIP1L, LCP1, PHF20, KDM5A, SLC35C1, CHMP2B, ZNF587, KCTD3, PRIM1, MKNK2, APOLD1, PER3, SLC4A10, TTC33, NIFK, VIM, FRA10AC1, SLC5A3, DAG1, MIDEAS, ZFP36L1, JADE1, CBX3, GTF2A1, DHX8, LCORL, INCENP, CELSR3, LMBR1, ARF6, DCAF11, NDUFAF1, GGCT, G3BP1, ERRFI1, INTS6, IFT38, B4GALT1, COL4A1, BRMS1L, TPI1, DICER1, NCOA3, SPRY4, ALMS1, MRPS5, UBE3C, DNAJA4, MMP9, LBR, PBRM1, LONRF2, STX6, OSR1, MOB3B, SLK, GALNT1, AVL9, SEC23A, MOB1B, SASH1, SPTLC3, ATP6V0E1, BMS1, TFRC, TNRC6A, FBXO11, CCT6A, CHD1, SUCLA2, TAOK1, RETSAT, SATB1, PLEKHA8, SFXN1, IKZF2, RUFY3, KRT77, C8orf76, ARSJ, SYPL1, PBXIP1, UTP15, CDX2, FKBP10, FSCN1, ATP2A2, RAN, CDKN1A, KIF11, NKTR, GIGYF1, TMPRSS11A, COPS7B, SRSF7, NUFIP2, GPR137B, FAT1, RSPRY1, EIF1AX, VWA8, DERL1, ZSCAN29, TRIP12, FMR1, CXCL10, FERMT2, RRAGC, FANCI, NCEH1, TAF5, MAP3K10, PPP1R12A, UQCRQ, C2orf69, ZNF667, NPTX1, BAZ2A, PLXNA1, CCNG1, SAR1A, CCDC14, MAPK1, SREK1, DYRK1A, KLF10, UBA2, PDIA6, ENAH, RBFOX2, CENPO, ZNF121, MKRN3, TP63, TBPL1, PROSER1, CARM1, TOPORS, HIC2, ACYP1, FRS2, CASP3, SESN3, TM9SF1, SETD5, KPNA1, CNTRL, RAB14, ZNF253, AP3M1, CSNK1A1, ZFPL1, FNBP1, HEY2, NAPG, PAK1IP1, RTN4, NT5E, SACM1L, VPS54, RGS5, GMFB, SNRK, MET, NUBPL, SRSF11, NETO2, CST5, TOR1AIP2, RPA2, APC, ZBTB47, CPSF1, DDHD2, ARPC5, PNRC2, CCKBR, RUNX2, CKAP5, PDLIM7, UGDH, PSME4, STRN, EPM2A, BLTP2, TIMM8A, NAA30, MMP14, BRCA1, DTL, C8A, LRRFIP1, EXOC5, ECI2, ITGA5, IDS, MAN1A2, APPBP2, MYC, EPS8, LSM1, CTDSPL, CD47, HOOK3, MPP2, DPY19L1, ANPEP, NIP7, ANXA1, PIK3R1, FBXO45, ITGA2, PPARGC1B, ANP32A, TOMM5, SLCO2A1, KIDINS220, WDFY2, ARHGAP21, STX7, RAP1B, ELOVL4, RFT1, CFDP1, SERPINE2, AURKB, SOCS3, MOB1A, TBC1D10B, FASLG, KRAS, FBXO3, LRRC17, PLEKHA1, VPS37A, PDHA2, VAV2, LONRF1, FOXD1, MADD, CDKN1B, AFF4, CPSF3, XPO1, SH3GL1, DYNC1LI2, UHRF2, SLC33A1, RNMT, ADAM9, SET, GATC, BTG2, CLIP4, MPDU1, SERPINB5, CAND1, ATP11B, TIAL1, WDR75, PHF13, FXYD6, CAPN2, SPG11, KBTBD6, PPP2R1B, CUL5, COL27A1, USP34, SOCS4, YOD1, NIPBL, PAICS, PLA2G4A, DMTF1, TET1, SECISBP2L, NEK1, NRAS, PICALM, SESTD1, GPD2, TSG101, PPP1R2, RNF138, RAPH1, LARP4, ITGA6, LYSMD3, DOCK5, SH3BGRL, TMCC1, RALGPS2, PTGR3, WNT5A, TMEM59, WNT2, CERS6, FBXO34, ANKRD28, USP5, PHB2, MYBL2, CEBPA, MAT2A, ACVR1, UGGT1, PKD2, TNFAIP3, CIRBP, IKBIP, FKBP5, PPFIA4, SNAI2, DUSP10, CAST, EXOSC10, YRDC, BCL2, GADD45G, BNIP3L, PGRMC2, CDC37L1, CEP350, STXBP5, XPO7, LRRC8B, PTAR1, PTK2, SCAF11, RP2, GXYLT1, TMCO1, PTGS2, DNAJB1, IL1B, TIMM10, TIMM17A, GTF3C4, SSX2IP, ZMYM2, GAS1, CD99, RAB2B, GPR78, SIK1, MGST2, PRNP, XIAP, RABGAP1, OTUD1, RNF187, APAF1, ZNF25, TBC1D4, HSP90B1, SLC12A2, GNA13, ATP2B1, DDX6, SMARCA1, PRP4K, CAPRIN1, TGFBR2, ITPRIP, SEC24B, TELO2, STAT3, ATOX1, ZNF558, TP53, SLC38A2, VPS33A, JMY, SLC19A2, EDC3, RND3, NOTCH1, SLC38A5, DDX50, FKBP14, RPS7, GTF2H2C, ENPP4, GLRX5, ARPP19, AZIN1, BCL9, CPEB4, CLCN5, CTNND1, RBFOX1, ZNF439, FOXA1, KLHL42, GRPEL2, WWC2, NKX3-2, IREB2, PHIP, KRT6B, ZNF507, CCL20, SLC12A4, ST6GAL1, HPS5, GLRX3, PRKCE, ME3, CAPRIN2, TMEM192, SKP2, TLR4, KRIT1, LCLAT1, TMED5, ICAM1, SESN1, ELOVL7, NBEA, IFNAR2, SOX2, FAF2, EPG5, MRPS27, TM9SF3, RAD23B, CDC25B, MAPK8, ATP8A2, TGIF2, SNX3, CSNK1G3, PCNT, SCN8A, RAB38, MDM4, CFI, RBM23, KIF2C, NDFIP1, NRBP1, NIN, BTBD3, ALCAM, RAB6C, CDC50A, JAG1, DARS2, TRAPPC2, LATS1, SPIRE1, TCF4, MTDH, RBM5, NCKAP1, ALDH9A1, ITPRIPL2, ZNF594, KBTBD7, NT5C3A, OSBPL3, PNPO, SCRN1, KBTBD3, ITSN2, DCBLD2, PKNOX1, PHOX2A, SLC17A5, ATP2B4, PPARD, PIK3C2A, HIGD2A, INO80, MTPN, SPRY2, DDAH1, PRMT1, GCLC, PTPN23, FBXL17, BECN1, SEC63, CLCC1, BCL2L1, PTRH1, FSIP1, TGFB2, SAMD5, ATF7IP2, AP2A1, MOSPD2, TBX4, CNDP2, ROCK1, PPP2R5E, SEMA5A, PRRC1, GNG2, DBF4, PTGFR, LRRC57, CEBPG, ARID3A, TNFAIP2, DNM1L, NHLRC3, MLXIP, POLR2B, XPOT, MCL1, CCNE2, SETD1B, FAM91A1, ACTR2, EDIL3, PYCR2, DSG2, IFNE, CEP72, LGALSL, ZNF652, GPAM, HK1, LRRC8C, IFRD1, LIMCH1, KCTD5, EIF2B1, SOCS6, SEC24A, DMD, NFIB, GOLGA4, PTX3, VPS26A, RPRD1B, TRIM59, DNAJC7, MEF2A, ZNF200, CD44, KIF5B, ARL8B, CPOX, ZNF217, PPP1CC, STRBP, ATG2B, MEGF9, HSP90AA1, RPRD1A, HIPK3, TSNAX, ZRANB1, RAB21, HNRNPM, SP1, B3GALNT1, RAPGEF6, ROPN1L, SPIN1, HINT3, FOXO3, CD4, PFKFB2, SRPK2, LFNG, MAP4K4, RHOB, P4HA2, TMEM14A, TSHZ3, PARP1, PPP2R5C, LPGAT1, RRM2, MYO10, MSH2, PTPN14, PRLR, C5orf15, SLC25A3, GPRC5A, FBN1, UTRN, YME1L1, GATAD2B, SLC7A5, KLF5, EED, STRIP1, ZNF638, UBL3, ZNF12, SMCHD1, TPRG1L, TIMM9, ZNF780B, PURA, TRPM7, LHFPL2, MAP3K2, NOTCH2, DSTYK, ZNF107, ITGB8, TPBG, RBM38, TEAD4, NOP14, TAAR6, SLAIN2, ZNF699, MIER3, WDR7, ELOVL5, RCC2, H6PD, ZNRF1, PTPRZ1, DOCK4, CDK2AP1, NAP1L1, ZNF136, RSBN1L, ACOT12, TRIM28, RBMS3, ZCCHC3, EPS15, WDFY3, ZNF440, SOCS5, ZBTB38, URM1, SMAD7, PLAT, HSPA4, TGFBR3, NT5C1B, RNF122, RNF6, DSE, PHC3, SLC16A10, LNPEP, ADNP, ALDH1A1, CBFB, RARS2, NOL8, TMEM45A, VPS36, BASP1, HABP4, ACBD5, ZNF426, WDR74, PELI1, ZNF664, IDH1, DNAJA1, TRIO, GAB1, USP47, MRPL34, ASCC3, TMED10, CD2AP, BMPR2, KIFAP3, TSHR, REST, TNFRSF11B, MTUS1, ATAD2B, ZNF35, EIF1, FKBP1A, HMGB3, FAS, HMGA2, UTP6, NDE1, CALD1, DCAF10, DYNC1LI1, STAG2, VPS13A, MUC1, PGR, FHIP1B, SON, SPCS3, PGAP1, DDR2, USP7, REEP5, ZNF597, GALNT7, NXT1, ADCY9, HOXA9, NT5C2, ARMCX3, RLF, EYA4, ARID4A, ACTC1, ARRDC3, PRKCD, PAN3, COPS2, PPIF, BCL11A, MTCL1, SIKE1, PLEKHO2, DNAJC2, IPO5, BCL2L11, SERAC1, PLAG1, ATP6V1B2, HNRNPK, KLHL15, SCYL1, BTBD1, TWF1, AVEN, ATM, LDLR, RASSF6, TXNIP, FAM217B, WNT3A, GLCCI1, BOC, PLAGL2, HS3ST3B1, GNAQ, RIF1, BAX, BAZ1B, PTMS, PPID, RNF34, SNX30, AP3S1, GPD1L, FIGN, FAM3C, ZNF791, PEG10, ETNK1, PHACTR2, RASEF, JADE3, SEC62, NCAPG, YWHAB, CCDC88C, GTF2H1, MON2, LAPTM4B, PGM1, ACAT1, ZXDB, RNF2, PIGN, CCDC71L, AGO4, DAAM1, CNOT4, COL16A1, RNF185, PPP2R2A, MYEF2, DRC9, PMAIP1, GLRX, PRICKLE2, YBX3, SAMD9, KLRC4, TAF15, SCD, GTF2E2, CDC25A, ELMOD2, PAG1, NFU1, MGAT4A, HCCS, ARG1, SRGN, SAMHD1, CORO1C, B4GALT5, PIK3CD, MGAT5, MRPS14, VPS37B, IRS1, TP53BP2, EEF1A1, OGDH, REV3L, CCNI, TNFRSF10B, RPP40, GLIPR1, KPNA6, S1PR1, RMND5A, PKM, MTF2, KLHDC10, TUSC1, DDX3X, JPH1, RLIG1, RSF1, SLC31A1, TMED1, PTBP3, SIPA1L1, ZNF268, AIRIM, NEDD4L, UFM1, HNRNPA1, SLMAP, JDP2, HYCC2, REXO4, GAPVD1, NEUROD1, ESRRA, RAB34, MYCBP2, MEIS1, PLXDC2, TESK2, ZNF207, KIF3B, ESYT2, MAP2K3, NAA50, MAP3K9, ETS1, EIF5, SAE1, PPA1, PPOX, APPL1, PITPNB, USP28, ID4, SACS, TRIM38, KPNA4, PPP1R15B, TGM2, CCPG1, FOXN2, TMF1, TIMP3, GNAI3, TNPO1, FURIN, FAM20B, MBNL2, RFFL, OTX2, KAT2B, BAG2, AP2S1, VCF1, DDIT4, ZFYVE16, AK2, FOS, ANKRD13C, PIGX, AMMECR1, ATF7IP, TMEM87A, MLH1, EGFR, SDCBP, PABPC1, LARP4B, PPARA, SORT1, FUCA1, S100PBP, FAM47B, TMED3, DUSP6, PAWR
